Paper: PMC11854840
Gene lists read by software from the paper's tables and supplementary files (Rummagene). Names were converted to human gene symbols, whatever the organism studied; row order is not kept.

Column: entropy-27-00173.nxml-Table_5-Method
Genes (7): BAG6, C6orf47, CLIC1, GPANK1, MSH5, PRB3, WHR1
